Paper: PMC5142791 (part 1 of 3)
Source: Rummagene, which extracts columns of genes from supplementary tables. Genes are given as human symbols even where the study used another organism, and not in the table's order.

Column: pone.0167585.s008.xlsx-S4_Table-Unnamed_2; pone.0167585.s010.xlsx-S6A_Mainz-Unnamed_2; pone.0167585.s010.xlsx-S6A_Mainz-Unnamed_8; pone.0167585.s010.xlsx-S6A_Mainz-Unnamed_14; pone.0167585.s010.xlsx-S6B_Rotterdam-Unnamed_2; and 5 more
Caption: 106 (87 genes) remained significant after adjustment to age, stage, grade, and HER2 status (**S4 Table**)  Validated early-type genes.Multivariate analysis of the validation cohort (Mainz) adjusted to age, stage, grade and HER2 status, and additionally to the proliferation, estrogen receptor, B-cell and T-cell associated metagenes. Affymetrix probe set ID numbers and official gene symbols are given. HR: hazard ratio; p: p-value; fdr: false discovery rate adjusted.(XLSX)  Click here for additional data file
Genes (243): ACSF2, ACTR3, ADGRG1, AGO2, ANP32E, AP1G1, ASPM, ATP2A2, AURKA, AURKB, BIRC5, BLM, BORA, BRCA1, BTD, BUB1, BUB1B, C3, CAST, CBX3, CCNA2, CCNB1, CCNB2, CCNE1, CCNE2, CCNF, CCT5, CDC20, CDC25A, CDC25C, CDC45, CDC6, CDC7, CDCA3, CDCA8, CDK1, CDKN3, CDT1, CENPA, CENPE, CENPF, CENPI, CENPN, CENPU, CEP55, CFL1, CHEK1, CHMP1A, CIAO2B, CIAPIN1, CKAP2, CKS2, CMC2, COQ9, CSE1L, CTSV, CX3CR1, CXCL12, CYCS, DBF4, DDX27, DDX39A, DEPDC1, DHCR7, DHTKD1, DKC1, DLG3, DLGAP5, DNA2, DNAJC9, DNMT3B, DSCC1, DTL, E2F8, ECT2, EDC4, EIF3G, EIF4B, ELMO3, ELN, ESPL1, ESRP1, ESRP2, EZH2, FANCA, FANCI, FBXO5, FCER1A, FEN1, FERRY3, FMOD, FOXM1, GABPB1, GAS7, GATAD2A, GGCT, GGH, GINS1, GMFB, GPSM2, GTPBP4, GTSE1, GYPC, H2AX, HELLS, HJURP, HLA-DMA, HLA-DPA1, HLA-DPB1, HMMR, HNRNPAB, HSPD1, IGF1, IL16, ITCH, JMJD6, KIF11, KIF14, KIF15, KIF18A, KIF18B, KIF20A, KIF2C, KIF4A, KLHDC4, KLHL7, KNTC1, LAPTM4B, LARP4B, LMNB1, LPAR1, LRP8, MAD2L1, MARCHF6, MBD5, MCAM, MCM10, MCM2, MCM4, MCM6, MED14, MEF2C, MELK, MFN1, MIS18A, MKI67, MLLT11, MN1, MNAT1, MON1B, MYBL2, NCAPG, NCAPG2, NCAPH, NDC80, NEIL3, NEK2, NKIRAS2, NMU, NUP62, NUSAP1, OIP5, PAK2, PARP2, PBK, PCLAF, PDE1A, PDSS1, PEX13, PIMREG, PIR, PLAAT1, PLK1, PLK4, PLP2, POLE2, POLQ, POLR2D, POLR2H, PPIA, PRC1, PRPF31, PTP4A2, PTTG1, RAC1, RACGAP1, RAD51, RAD51AP1, RAD54B, RECQL4, REEP4, RFC4, RFWD3, RNASEH1, RNASEH2A, RPL9, RPS28, RRM2, RSRC1, SEC61A2, SESN1, SF3B3, SKP2, SLC68A1, SNRPA1, SPAG5, SPC25, SPDL1, SQLE, SRPK1, STAU1, STIL, STMN1, STX1A, STX3, TACC3, TGFB3, TGFBR2, TIMELESS, TMEM208, TMEM97, TOMM70, TOP2A, TPSAB1, TPSB2, TPX2, TRIP13, TROAP, TSPAN4, TTK, TTLL7, TUBA1B, TXNIP, TXNRD1, UBA2, UBAP2, UBE2C, UBE2S, USP10, VARS1, WIPF2, XPO1, ZWINT

Column: pone.0167585.s007.docx-0-Gene_symbol; pone.0167585.s012.docx-0-Gene_symbol; pone.0167585.s011.xlsx-S7A_tam-bc-Unnamed_2; pone.0167585.s011.xlsx-S7B_nsclc-Unnamed_3; pone.0167585.s011.xlsx-S7C_ovarian-Unnamed_2; and 10 more
Caption: but one late-type probe set were significantly associated with MFS also after five years (**S3 Table**)  Univariate analysis of the late-type probe sets in the period beyond five years after surgery in the validation cohort (Mainz).(DOCX)  Click here for additional data file
Genes (10): EIF4B, EPN3, GPBP1L1, RPL10, RPL13A, RPL3, RPL5, RPS6, RPS8, STEAP1

Column: pone.0167585.s013.xlsx-S9_Table-Unnamed_2
Caption: to the genome-wide fraction of late-type genes was observed (p = 0.216, Fisher test) (**S9 Table**)  c-Src associated genes.Genes from the c-Src signature identified by Zhang et al. (2009) were analyzed in the cohort of 766 node-negative breast cancer patients using a meta-analysis approach with random effects to identify late-type genes. Significant genes (p<0.05) are indicated by red color. HR: hazard ratio; raw p: p-value without adjustment for multiple testing; adj. p: p-value adjusted for multiple testing; rank: rank of probe set according to p-value.(XLSX)  Click here for additional data file
Genes (145): ABAT, ACSL4, ADARB1, AGL, AGRN, ALDH1B1, ANKRD36B, ANO1, ANOS1, AP1G1, APOL2, ATAD2, ATP2B1, B3GNT9, BBC3, BHLHE41, BMP2, CA12, CA2, CALM1, CASP1, CAV2, CD44, CDH11, CHI3L1, CLCA2, CNPY4, COL8A2, CXCL1, CXCL8, DCPH1, DHCR7, DPYD, DPYSL2, DUSP4, EGR1, FABP3, FADS2, FASN, FBLN2, FGD6, FOS, FOXO4, GAS1, GATA6, GBP1, GDF15, GGH, GLS, GPM6B, GRIN1, HSPA1B, HSPA8, IFITM1, ITPR2, ITPRID2, KLF5, KRT15, KRT8, LAMA2, LAMP3, LGR4, LIF, LIPG, LOXL1, LY75, MAD2L1, MARCHF6, MBNL1, MEST, MEX3D, MLXIPL, MMP1, MMP11, MMP3, MPZL2, MSC, MSL1, NET1, NID1, NR2F2, NRIP1, NT5E, OSBPL3, PATJ, PCLAF, PCYOX1, PDCD4, PDLIM5, PELI1, PHLDA1, PHLDA2, PKP2, PLAAT4, PLAGL1, PLAT, PLAU, PLOD2, PMAIP1, PPP1R15A, PRKDC, PROM1, PRP4K, PTGER4, PTHLH, PTPN13, RBBP8, RBMS1, RIOK3, RPL27, RPL37A, RPS19, RRM2, RSRP1, S100A8, SCD, SCNN1A, SELENOP, SGPP1, SLC39A8, SMARCA1, SNAI2, SORL1, SQLE, SRD5A1, SRSF6, TBX3, TESC, TFR2, TMEM45A, TNC, TNFAIP3, TNFSF10, TP63, TTK, TTLL3, TUBA1A, TUBB2A, UBA6, VCAN, WNT5A, WWP1, ZBED2, ZNF205, ZWINT

Column: pone.0167585.s006.xlsx-S2A-Unnamed_2
Caption: hazard ratio that was either increased or decreased in both cohorts (hazard ratio agreement) (**S2A–S2C Table**)  Identified late- and early-type genes.Late- and early-type genes identified in the Rotterdam cohort (A), Transbig cohort (B), overlap of Rotterdam and Transbig cohorts (C), and validated in the Mainz cohort (D). Additionally, results of a conventional Cox model without time restriction are shown (A-D). Affymetrix probe set IDs and official gene symbols are given. HR: hazard ratio; p: p-value unadjusted; fdr: false discovery rate adjusted.(XLSX)  Click here for additional data file
Genes (1413): A2M, AAK1, ABCA2, ABCB11, ABCC5, ABCD1, ABCF1, ABCG4, ABI2, ABLIM1, ABLIM3, ABTB2, ACAD8, ACAP1, ACBD3, ACKR1, ACO2, ACOT8, ACOXL, ACP2, ACTB, ADAM23, ADAM28, ADAM29, ADAM30, ADAMTS12, ADAMTS8, ADAMTSL4, ADCY2, ADD3, ADGRL1, ADGRL3, ADH6, ADRA2C, AGO2, AHI1, AHNAK, AHNAK2, AIPL1, AKR1B10, ALAD, ALB, ALDH1A2, ALDH3B1, ALDH7A1, ALG8, ALG9, ALMS1, ALOXE3, AMBP, ANAPC5, ANGEL2, ANKLE2, ANKRD12, ANKRD36B, ANP32A, ANP32B, ANXA6, AOX1, AP1G1, AP2A2, AP2B1, AP2S1, AP4S1, AP5Z1, APBB2, APC, APEX1, API5, APOD, APOL1, APOL3, APP, AQP1, ARAF, ARF6, ARFGAP2, ARFGEF2, ARHGAP11A, ARHGAP25, ARHGEF6, ARHGEF9, ARID1A, ARIH2, ARMC8, ARPC1A, ASAH1, ASAP3, ASB7, ASF1A, ASIP, ASMTL, ASPH, ASPM, ATF5, ATF7IP, ATG10, ATG3, ATG5, ATP1A1, ATP1B2, ATP5F1E, ATP5MC2, ATP6AP2, ATP6V0D1, ATP6V1B1, ATP6V1B2, ATP6V1C1, ATP6V1D, ATRX, ATXN3, ATXN3L, ATXN7L3B, AURKA, AVL9, B2M, B3GAT1, B4GALT6, BAG6, BAHD1, BAIAP3, BAX, BAZ2A, BBIP1, BCAR3, BCKDHB, BCL11A, BCL3, BCL7B, BCLAF1, BICRAL, BLVRA, BMP1, BNC2, BORA, BRAF, BRCA1, BRD1, BRD2, BRD4, BRIP1, BRWD1, BSDC1, BTG1, BTN3A2, BTN3A3, C1GALT1, C1QTNF3, C1RL, CA1, CA5B, CA9, CACFD1, CACNA1H, CACYBP, CADM4, CADPS, CALM2, CAMK1D, CAMK2A, CAMSAP2, CAPN2, CARS2, CASP8, CAV1, CBX3, CBX6, CBX7, CCDC30, CCDC69, CCDC70, CCDC88C, CCL4, CCNA2, CCNF, CCNI, CCP110, CCR2, CCR8, CCT2, CCT6A, CD226, CD27, CD34, CD44, CD81, CDC16, CDC42BPA, CDC42EP2, CDK12, CDK13, CDK19, CDK20, CDKN2A, CDKN3, CDO1, CDV3, CEACAM5, CEACAM8, CELF1, CELSR1, CENPE, CENPF, CENPU, CEP350, CEP43, CEP57, CEP68, CEP85, CEPT1, CFAP45, CFTR, CH25H, CHAT, CHCHD7, CHD4, CHD8, CHIC2, CHML, CHN2, CHPT1, CHRNA4, CHST3, CIRSR, CKB, CLASP1, CLDN14, CLDN16, CLEC11A, CLMN, CLNS1A, CLTB, CNIH1, CNIH4, CNN3, CNNM3, CNOT2, CNR1, CNTNAP2, COL11A1, COL1A2, COL4A6, COL6A1, COLQ, COMMD8, COPS2, COPS7B, COX11, COX15, COX4I1, COX7A2, COX8A, CPA1, CPA4, CPEB1, CPS1, CPSF6, CPT1A, CRIM1, CRKL, CRYGD, CSDE1, CSE1L, CSNK2B, CTAGE9, CTNNA1, CTNNAL1, CTNNB1, CTSS, CTTN, CUL2, CXCL12, CXCL13, CYBB, CYBRD1, CYCS, CYLD, CYP1A2, CYP21A2, CYP2F1, CYP3A4, CYTIP, DAP3, DBNDD1, DCAF7, DCPS, DCUN1D4, DDC, DDOST, DDT, DDX17, DDX24, DDX28, DDX6, DENND2D, DENND5B, DEPDC5, DHCR7, DHODH, DHRS1, DHRS7B, DHX29, DIXDC1, DKC1, DKK3, DLG1, DLG2, DLGAP1, DLST, DMRT1, DNAAF1, DNAJB12, DNAJB9, DNASE1, DNMT3B, DOCK1, DOCK3, DOK4, DPP6, DPY19L4, DPYS, DR1, DRD3, DSCC1, DST, DTL, DTNA, DTNB, DTX3, DUOX1, DUS4L, DUSP12, DUSP5, DVL2, DYNLL1, DYRK1A, ECD, ECI2, EDDM3B, EEF1A1, EEF1A2, EEF1B2, EEF1G, EHD1, EHHADH, EIF2S1, EIF3A, EIF3D, EIF3F, EIF3G, EIF3K, EIF4A1, EIF4B, EIF4E, EIF4EBP2, EIF4ENIF1, EIF4G1, EIF5, ELOB, ELOC, EMC1, EMILIN2, EML2, EN1, ENPP2, ENSA, ENTPD3, EP300, EPAS1, EPN3, ERC1, ERG, ERH, ERP29, ESPL1, ESR1, ESS2, ETHE1, ETV5, EWSR1, EXPH5, EYA4, F11R, FABP2, FABP4, FADS1, FAF2, FAM117A, FAM131B, FAM50B, FANCA, FAR2, FBL, FBLN1, FBXL14, FBXO11, FBXO21, FBXO28, FBXO31, FBXO41, FBXO7, FBXW4, FCAR, FCGRT, FECH, FER, FEZ1, FEZF2, FGF3, FGF5, FGFR2, FIP1L1, FKBP11, FKBP14, FKBP15, FKBP2, FLCN, FLRT2, FN1, FNBP1, FOXA2, FOXL2, FOXN2, FOXN3, FRAS1, FRAT1, FRAT2, FRMD4A, FRMPD4, FRRS1L, FSCN3, FTH1, FUCA1, FUT3, FYB1, FYN, FZD1, G0S2, G6PC2, GABBR2, GAD2, GAK, GANAB, GCC2, GCNT3, GDPD3, GFUS, GGCT, GGT5, GIMAP5, GINS1, GJB3, GLB1L, GLG1, GLIPR1, GLRX, GLUD1, GLYR1, GMFB, GMPPB, GMPS, GNA13, GNAI1, GNAI2, GNAL, GNAT2, GNG5, GNG7, GNL3L, GNPAT, GOT1, GPBP1L1, GPC1, GPLD1, GPR107, GPR157, GPR18, GPR22, GPR35, GPSM2, GPT, GRIN2C, GRM5, GRSF1, GSE1, GSN, GSS, GSTCD, GSTK1, GSTT2, GTF2F2, GTF2H4, GTF3C1, GUCA1A, GYPB, H3-3A, H3-3B, H3C12, H4C6, HABP2, HACL2, HADHA, HAL, HAUS5, HBE1, HBS1L, HCLS1, HCN4, HCRTR2, HDAC3, HDAC9, HDGFL3, HECW1, HGF, HGH1, HGS, HIF1AN, HIGD2A, HIP1R, HIRA, HIVEP1, HJURP, HLA-B, HLA-DOB, HLA-DRB4, HLA-E, HLA-G, HMCES, HMGB1, HMGN1, HMMR, HNRNPA0, HNRNPA3, HNRNPC, HNRNPD, HNRNPDL, HNRNPH3, HNRNPK, HNRNPL, HNRNPR, HNRNPUL2, HS6ST1, HSD11B1, HSD17B1, HSP90AA1, HSPA4, HSPA6, HTR1F, HUS1, HUWE1, HYOU1, ICAM3, ICAM5, ID1, ID2, IDH3G, IDS, IFI16, IFITM1, IFNW1, IFT74, IGF1, IGFBP1, IGH, IL10, IL18R1, IL27RA, IL37, IL5, IL6R, ILF3, IMP3, IMPDH1, ING3, INSIG1, INSL3, IPO5, IPO7, IPO9, IRF4, ISCA1, ISCU, ISG20, ISYNA1, ITCH, ITGAV, ITGB1, ITGB1BP2, ITGB8, ITIH2, ITM2A, ITM2B, ITPK1, ITPKC, IVD, JADE3, JAK3, JCHAIN, JMJD7, JOSD1, KALRN, KAT5, KBTBD2, KCNJ13, KCNK2, KCNK5, KCNMB4, KCNQ2, KCTD12, KCTD20, KDELR3, KDM1A, KDM3B, KDM5A, KDM7A, KDM8, KHDRBS1, KIAA0319L, KIAA0513, KIF11, KIF13A, KIF18B, KIF1A, KIF3B, KIF4A, KIR2DL4, KIR3DL1, KIT, KLF13, KLF6, KLHL20, KLHL36, KLHL7, KLHL9, KMT2A, KNL1, KPNA1, KPNA6, KRT10, KRT13, KRT32, KRT35, KRT4, KRT85, LACTB2, LAMA4, LAMP1, LAMP2, LDHB, LDLRAD4, LENEP, LGR5, LHX3, LIMS1, LMAN2, LMBRD1, LMCD1, LMF1, LPCAT4, LRBA, LRIF1, LRRC36, LSM2, LSM5, LTA4H, LUC7L2, LUC7L3, LYN, LYSET, LYST, M6PR, MACROH2A1, MAGEB4, MAGI1, MAGIX, MAGOHB, MAK16, MAOA, MAP1B, MAP1LC3C, MAP2K5, MAP3K3, MAP3K7, MAP3K9, MAP4, MAP7D1, MAPK9, MAPKAPK5, MARCHF5, MARCHF6, MARCHF7, MARCKS, MATCAP2, MAU2, MAX, MAZ, MBD2, MBD4, MBOAT2, MBP, MC1R, MC5R, MCM10, MEAK7, MED17, MED27, MEPCE, METAP2, MEX3D, MFSD11, MIA3, MICAL2, MKRN2, MLEC, MLF1, MLH3, MLLT11, MMP11, MMP8, MMS19, MOB1A, MOBP, MOG, MOGAT2, MORF4L2, MOSPD1, MPZ, MRPL52, MRPL57, MRPS18B, MRPS31, MSH6, MSL3, MSR1, MSTN, MTF1, MTF2, MTPAP, MTRF1, MTRR, MTX1, MYBPC1, MYC, MYCBP2, MYH4, MYH9, MYO10, MYO6, MYO7A, MYOD1, MYOF, NAA35, NAAA, NACA, NAGK, NARS2, NCAPG, NCK1, NCKAP1, NCKAP1L, NCOA2, NCOA6, NDRG2, NDRG4, NDST1, NDUFA10, NDUFC2, NEK2, NENF, NF1, NFASC, NFIB, NFS1, NFYA, NHLH1, NLE1, NMNAT2, NOD2, NODAL, NOL12, NOL9, NOP16, NOX1, NPAS2, NPC1L1, NPHS2, NPIPB3, NPM1, NQO1, NR1H3, NR2F6, NR3C1, NR5A2, NR6A1, NRCAM, NRG1, NRXN1, NSFL1C, NSUN7, NUCKS1, NUDT3, NUFIP1, NUP107, NUP50, NUP98, NUSAP1, NVL, OAS1, OAZ1, OBSL1, ODC1, OR10C1, OR51E2, OS9, OSBPL1A, OSGIN2, OTOR, OTUD7B, P3H4, PABPC4, PABPN1, PACSIN3, PAK5, PALMD, PARP4, PARVB, PATZ1, PAXBP1, PBK, PBLD, PCDH9, PCDHA2, PCDHB1, PCDHGB6, PCDHGC3, PCID2, PCLAF, PCNA, PCNX1, PCSK2, PDCD4, PDE4A, PDE4DIP, PDE6C, PDIA3, PDIA4, PDIA6, PDLIM5, PDLIM7, PDSS2, PEBP1, PEF1, PEMT, PEX1, PEX19, PEX7, PFDN4, PFKFB2, PGAM2, PGLS, PHB2, PHF7, PHKG2, PHTF1, PHYH, PIAS1, PIGF, PIK3C3, PIK3IP1, PIK3R1, PIMREG, PIP5K1B, PIPOX, PKN2, PKP4, PLAAT1, PLEK2, PLEKHA1, PLPP1, PLPP3, PLSCR1, PML, PNISR, PNRC1, POFUT2, POGLUT1, POLDIP3, POLQ, POLR2C, POLR2E, POMT1, PON1, POP1, POU2AF1, POU4F1, PPA1, PPEF1, PPFIA1, PPFIBP2, PPIG, PPM1G, PPME1, PPP1R16B, PPP1R3A, PPP2R5D, PPP3CC, PRDM5, PRDX6, PRG4, PRKACA, PRKAR1A, PRKAR2A, PRKCA, PRKCH, PRKD2, PRKG1, PRLR, PRPF19, PRPF40A, PRPS1, PRRC2C, PRSS53, PRUNE2, PSAP, PSCA, PSD4, PSG1, PSG4, PSMA4, PSMB2, PSMB4, PSMC3IP, PSMC6, PSMD4, PTGDR, PTH, PTMA, PTP4A2, PTP4A3, PTPN1, PTPN18, PTPN4, PTPRC, PTPRD, PTPRE, PTPRJ, PTTG1IP, PUM1, PURA, PUS1, PUS3, PWP1, QRICH1, QTMAN, QTRT2, R3HDM1, RAB21, RAB22A, RAB2A, RAB35, RAB3GAP2, RAB8A, RABL3, RAC2, RACGAP1, RACK1, RAD23A, RAD23B, RAD51B, RAE1, RALGAPB, RALGDS, RANBP1, RANBP17, RAP1B, RASA2, RBFA, RBFOX1, RBM12B, RBM25, RBM26, RBM39, RBM5, RBM7, RBM8A, RBPMS, RC3H1, RCC1, RCHY1, RCOR3, REC8, REEP5, REG1B, RETREG1, RETSAT, RFTN1, RFX5, RGS4, RHOG, RHOH, RINT1, RIOK3, RIOX2, RNASET2, RND2, RNF13, RNF130, RNF146, RNF32, RNFT1, RO60, ROCK2, RPA2, RPAP2, RPF1, RPL10, RPL10A, RPL10L, RPL13A, RPL17, RPL18, RPL19, RPL21, RPL27A, RPL28, RPL3, RPL35A, RPL37A, RPL38, RPL39, RPL4, RPL5, RPL6, RPLP0, RPLP2, RPN1, RPN2, RPS11, RPS16, RPS20, RPS5, RPS6, RPS6KA2, RPS6KA5, RPS6KA6, RPS6KC1, RPS8, RPS9, RPUSD2, RRAGA, RRP12, RRP15, RSAD1, RSF1, RSRC2, RTN3, RUNX2, RUSC2, S100A1, SAMD9, SAMM50, SAP30, SART3, SCAF11, SCAMP1, SCGB1D1, SCLY, SCML2, SCN4A, SCNM1, SEC14L1, SEC14L4, SEC23IP, SEMA3E, SEMA3G, SEMA4C, SEMA4D, SEPHS2, SEPTIN4, SEPTIN6, SEPTIN9, SERBP1, SERPINA1, SERPINA7, SERPINB13, SETX, SF1, SF3A1, SF3B3, SF3B4, SFSWAP, SFTPA2, SH2B3, SH3BP5, SH3GLB1, SHARPIN, SHC1, SHC3, SHMT1, SHMT2, SI, SIRPB1, SIX2, SKA1, SKAP1, SKIL, SKP1, SLC12A1, SLC13A4, SLC16A3, SLC17A9, SLC19A1, SLC19A2, SLC1A7, SLC25A16, SLC25A28, SLC25A3, SLC25A36, SLC25A44, SLC25A6, SLC2A1, SLC35D2, SLC35E1, SLC35E3, SLC39A9, SLC45A2, SLC4A2, SLC5A1, SLC5A7, SLC6A8, SLC7A11, SLC7A6, SLCO4C1, SLIT2, SLITRK5, SMAD3, SMARCA2, SMC3, SMC4, SMG5, SMG6, SMO, SMPD1, SNAP91, SNCA, SNRNP27, SNRNP40, SNRPD2, SNU13, SNUPN, SNX13, SNX27, SNX29, SNX4, SOCS2, SOCS3, SOCS6, SOCS7, SOX11, SOX4, SP100, SPAG16, SPANXC, SPATA2L, SPOP, SPRR1A, SPRY2, SPTBN5, SPTLC2, SPTLC3, SQSTM1, SRCAP, SRGN, SRP9, SRPRA, SRRM1, SRRM2, SRSF3, SRSF4, SRSF6, SRSF7, SRSF9, SSB, SSH1, SSR4, SSRP1, ST13, ST6GAL1, STAG2, STAT3, STAT5A, STAT5B, STAT6, STATH, STAU1, STAU2, STEAP1, STIL, STK10, STK24, STOM, STRN3, STT3A, STX7, SUCO, SULT1E1, SUMO1, SUMO2, SUN1, SUPT4H1, SUSD5, SUSD6, SYNE2, SYNGR3, SYNRG, SYTL2, TAF12, TAF6L, TAGLN3, TAPBP, TAPBPL, TAPT1, TBC1D22A, TBC1D8, TBCE, TBL1X, TBL2, TBX10, TBXA2R, TCAF1, TCF12, TCF3, TCP1, TCTN2, TCTN3, TDRD3, TEX11, TFAM, TGFBR2, TGOLN2, THADA, THAP12, THBS2, THBS3, THNSL1, THOC5, THYN1, TICAM1, TIE1, TIMM10B, TIMM17A, TIMM8A, TINF2, TJAP1, TLL2, TMBIM4, TMCO1, TMEFF1, TMEM106C, TMEM109, TMEM121, TMEM14B, TMEM158, TMEM176B, TMEM179B, TMEM231, TMEM40, TMEM80, TMSB15B, TNFAIP8, TNFRSF10B, TNFRSF11B, TNFRSF17, TNFSF11, TNFSF14, TNNI3, TNNI3K, TNNT1, TNPO1, TNRC6B, TOMM22, TOP1, TOP3A, TPD52, TPP2, TPPP3, TRADD, TRAK1, TRAM1, TRAPPC10, TRAPPC11, TRAPPC4, TREM1, TRH, TRIM14, TRIM21, TRIM24, TRIM29, TRIM37, TRIM38, TRMT61B, TRPV6, TSC22D2, TSC22D3, TSKU, TSNAX, TSNAXIP1, TSPAN14, TSPY1, TSR3, TTC12, TTC22, TTC3, TTC38, TTI2, TTK, TTPA, TTPAL, TUBB4A, TUBGCP2, TUFT1, TUT1, TXNDC9, TXNIP, TXNL1, TYW1, UBE2D3, UBE2I, UBTF, UBXN1, UNC5C, UPK3B, URI1, USE1, USF2, USH1C, USO1, USP11, USP22, USP4, UTP18, UTP3, UTY, VAMP8, VDAC1, VIPR2, VLDLR, VPS11, VPS13A, VPS13D, VPS51, VRK3, VTCN1, WASF2, WASHC4, WBP11, WDR26, WDR45, WDR70, WDR74, WDR83OS, WHR1, WIPI1, WIPI2, WNT16, WNT4, WSB1, WSCD2, WWOX, WWP2, YBX1, YBX3, YIPF6, YLPM1, YTHDF3, YWHAB, YWHAH, YWHAQ, YY1, ZBBX, ZBTB10, ZBTB38, ZC3H11A, ZC3H14, ZC3H15, ZCCHC14, ZFAND6, ZFP36L2, ZFYVE16, ZMYM5, ZMYM6, ZMYND8, ZNF212, ZNF217, ZNF227, ZNF232, ZNF24, ZNF250, ZNF331, ZNF337, ZNF365, ZNF460, ZNF484, ZNF589, ZNF639, ZNF668, ZNF682, ZNF770, ZNF79, ZNF804A, ZNF81, ZNF821, ZSCAN12

Column: pone.0167585.s006.xlsx-S2B-Unnamed_2
Genes (915): AAAS, AARS1, AASDHPPT, ABCC1, ABCC2, ABCC5, ABHD11, ACAA1, ACADM, ACD, ACKR3, ACLY, ACOT7, ACTG1, ACVR1B, ACYP2, ADAM18, ADAMTS8, ADGRG1, ADGRL1, ADIPOR2, ADK, ADORA1, ADSS2, AFF1, AFF4, AGO2, AIMP2, AKAP17A, ALDH3B2, ALDOA, ALG13, ALG3, ALPI, AMH, AMMECR1, ANAPC5, ANGPT1, ANK1, ANK3, ANKRD49, ANO1, AOC1, AP1AR, AP1G1, AP3B2, AP3M2, APBB2, APOF, ARFGAP3, ARHGAP1, ARHGDIA, ARHGEF12, ARID4A, ARID5B, ARL6IP5, ARMCX1, ARMH3, ASAH1, ASAP2, ASCL1, ASH2L, ASIC3, ASNSD1, ATF7IP, ATG13, ATG14, ATM, ATP11A, ATP13A1, ATP1A3, ATP1B3, ATP2A2, ATP2C2, ATP5MG, ATP5MJ, ATP6AP1, ATP6AP2, ATP6V0C, ATP6V0D1, ATP6V1B1, ATP6V1C1, ATP6V1D, ATP9A, ATXN2, BAZ2A, BCKDHB, BDH2, BGN, BLNK, BMP2K, BNIP3L, BRCA1, BRD8, BRF2, BRINP3, BTG1, BTN2A2, C11orf71, C1RL, C1orf35, C8orf33, CACNA2D2, CACNB3, CACNG4, CACYBP, CALHM2, CALM3, CAMKK2, CAND1, CANX, CAPN5, CARS1, CASKIN2, CASP6, CASP8, CBS, CCDC186, CCDC70, CCDC90B, CCNB1, CCNE2, CCNF, CCNG2, CCT5, CD164, CD81, CDC25B, CDC37L1, CDH1, CDK5R1, CDV3, CEL, CERS2, CFAP20, CFAP43, CFL1, CHAF1A, CHAF1B, CHD3, CHI3L2, CHMP7, CHRNA4, CHRNG, CHSY1, CKAP5, CLCN4, CLDN16, CLDN3, CLIP3, CLN5, CLUL1, CNKSR2, CNOT1, CNOT2, CNOT3, CNOT7, CNPY2, COG4, COL4A1, COL4A2, COL4A6, COL6A1, COLEC12, COPA, COPS2, CP, CPT1A, CREM, CRMP1, CRYBB2, CSPG5, CTAG2, CTBP1, CTBS, CTCF, CTNND2, CTPS1, CUL5, CUX1, CXCL13, CYB5R3, CYC1, CYP27A1, CYP3A43, CYTH4, DAPK1, DARS1, DBN1, DCHS1, DCPS, DCTN3, DCTN6, DDHD2, DDX10, DDX18, DDX39A, DDX41, DDX50, DGAT1, DHX16, DHX30, DICER1, DIP2C, DIXDC1, DLG1, DLGAP2, DMAC2L, DNAI7, DNAJB1, DNAJC15, DNM1, DNTT, DOCK3, DOCK6, DONSON, DPEP1, DROSHA, DSCC1, DTL, DTNA, DUOX1, DUSP11, DUSP4, DVL3, DYNC1I2, DYNC2H1, DYSF, DZIP3, E2F5, EED, EEF1A2, EEF2KMT, EFHD1, EFNB1, EGFL7, EIF1AX, EIF3E, EIF4B, EIF4EBP1, EIF4EBP2, EIF4G1, EIF5B, ELAVL1, ELMO3, EMID1, ENG, EPHA3, EPHA5, EPHX2, EPN3, EPS15, ERAL1, ERBB4, ERCC5, ERG28, ERLIN1, ERLIN2, ESPL1, ESR1, ESRP1, ETF1, ETNPPL, EXO1, EYA2, FAM149B1, FANCG, FAS, FBXL7, FBXO34, FBXW4, FDX1, FGD1, FGF4, FGFR3, FKBP1A, FKBP2, FKBP3, FKBP4, FLT4, FNBP1L, FNDC3A, FSTL4, G6PC1, G6PC3, GABRR1, GATA2, GBP2, GCFC2, GDI1, GDPD3, GGA2, GGA3, GINS2, GLA, GLB1L, GLCE, GLDC, GLRX, GM2A, GMFB, GNAZ, GNL3L, GNS, GOLGA1, GOT2, GPAA1, GPBP1L1, GPC1, GPRC5A, GRINA, GRM7, GRN, GRSF1, GTF2IRD1, GTF3C1, GTF3C2, GUCY2C, H1-10, H1-4, HCFC1, HDAC6, HEXIM1, HEY2, HGH1, HGSNAT, HIC2, HIGD1A, HMBS, HMCES, HMGN3, HMGXB4, HNF1A, HNMT, HNRNPAB, HNRNPD, HNRNPH2, HNRNPUL2, HOXB6, HRC, HSF1, HSP90AB1, HSPA4, HSPA9, HSPB1, HSPB8, HTRA2, HUS1, HYI, ICE2, IFNGR1, IFT70A, IGF2BP3, IGFBP2, IL13RA1, IL15, INPP1, INSIG1, INTS13, INTS6, IPCEF1, IPO5, IPO9, IQCK, ISOC1, ISYNA1, ITGA5, JMJD6, JPH3, KAT6A, KAT7, KATNB1, KCNB1, KCNC1, KCNH6, KCNK15, KCNMA1, KCNN2, KCTD13, KDM2A, KDM3A, KIF11, KIF18A, KIF18B, KIF24, KLHL9, KNTC1, KPNA1, KPNA2, KPNB1, KRT18, KRT19, KRT3, KYAT3, LACTB2, LAMTOR3, LARP1, LARP4B, LCAT, LDLR, LEPROTL1, LETM1, LGI1, LIG1, LIG3, LIMCH1, LINS1, LIPT1, LLGL2, LMF1, LMNB1, LMO4, LPAR3, LPAR6, LRFN4, LRIG2, LRP8, LRRC40, LRRC59, LSM1, LSM5, M6PR, MACROH2A1, MAGEA1, MAN1A2, MAP1A, MAP1B, MAP3K8, MAPK3, MAPK9, MAPKAPK3, MAPRE2, MARCHF8, MARK4, MATCAP2, MAU2, MBNL2, MCFD2, MCM2, MCM4, MCM7, MDC1, MDK, MDM2, MECP2, MED13L, MED21, MFAP3L, MGLL, MICU2, MINPP1, MIOS, MKLN1, MLF2, MLXIP, MMP16, MPHOSPH9, MPP2, MREG, MRPL57, MRPS31, MS4A3, MSH6, MSL3, MSX2, MTA1, MTERF3, MTF2, MTRF1, MTRR, MUC4, MVK, MYCBP2, MYL2, MYL4, MYO9A, N4BP2L1, N4BP2L2, NAB1, NABP1, NAMPT, NAV3, NCAM2, NCKIPSD, NCOR2, NDRG3, NDUFAF5, NDUFB1, NDUFB8, NEFH, NELL2, NEMP1, NF2, NHERF1, NKAIN1, NKAPD1, NKIRAS2, NLRP2, NOAZFP, NOC3L, NOP53, NPC1L1, NPEPL1, NPLOC4, NPTX1, NRP1, NRXN2, NSD3, NSDHL, NSF, NSG2, NSUN5, NUCB1, NUDT15, NUP160, NUP62, NUP85, NUP93, NXPE3, OBI1, OLFM1, OR7A17, OSGIN2, PALM, PAPOLA, PAPOLB, PARP3, PBX1, PCID2, PCNX4, PDC, PDCD2, PDCD6, PDE4B, PDE6B, PDGFB, PDXDC1, PELO, PEX13, PFKL, PGBD5, PGPEP1, PI4KA, PIDD1, PIGO, PIGZ, PIN4, PIP4K2B, PKD2, PLA2G3, PLCG1, PLEC, PLK1, PLOD3, PLPBP, PLPPR4, PLXDC1, PLXNA1, PLXND1, PMPCB, POFUT2, POLD4, POLE, POLR1F, PPA1, PPA2, PPDPF, PPEF2, PPFIA1, PPFIA4, PPM1E, PPP2R2A, PPP2R2B, PPP2R5C, PPP5C, PRDM4, PRG2, PRIM2, PRKAB1, PRMT2, PRPF31, PSKH1, PSMA2, PSMA3, PSMC6, PSMD2, PSME3IP1, PTBP1, PTCD2, PTEN, PTGER3, PTGIS, PTP4A2, PTP4A3, PTPN1, PTPN11, PTPRN2, PTPRO, PTPRU, PUF60, PUS3, PVALB, PWP2, PYCR3, PYY, R3HDM2, RAB27A, RAB5C, RAB7A, RAB9A, RACGAP1, RAD54B, RAMP1, RANBP10, RANBP17, RANBP6, RANBP9, RAPGEF4, RASAL2, RBBP8, RBM12B, RBM14, RBM22, RBM26, RBM42, RC3H2, RCE1, RCHY1, RCOR1, RDH11, RECQL4, RET, REXO2, RFC5, RGS10, RGS11, RGS7, RHBDF1, RIMS2, RINT1, RIPOR1, RITA1, RMC1, RNF11, RNF170, RNF220, RNF4, RNF44, RPL10, RPL10L, RPL12, RPL13A, RPL15, RPL22, RPL24, RPL29, RPL3, RPL31, RPL36A, RPL36AL, RPL5, RPN2, RPP30, RPS13, RPS16, RPS17, RPS24, RPS25, RPS28, RPS3, RPS6, RPS7, RPS8, RSL24D1, RTN1, RTRAF, RUBCNL, RUNDC3A, RUSC1, RWDD1, S100A14, SARAF, SART3, SAV1, SBF1, SC5D, SCD, SCNN1B, SCRIB, SDHD, SEC11A, SEMA3F, SEPTIN10, SERPINB1, SERPINB8, SERPINC1, SETD1B, SETD6, SEZ6L, SF3B1, SF3B4, SFSWAP, SGMS1, SH3BGRL, SHARPIN, SHROOM2, SIGIRR, SIGLEC15, SIM2, SIX3, SLC12A3, SLC12A7, SLC19A1, SLC1A2, SLC1A4, SLC25A1, SLC25A12, SLC25A21, SLC31A2, SLC33A1, SLC35D2, SLC35E3, SLC36A1, SLC38A7, SLC3A1, SLC43A3, SLC4A7, SLC4A8, SLC52A2, SLC6A1, SLC6A2, SLC7A1, SLC7A6, SLIRP, SMPD2, SNAP23, SNAPC1, SNRPB, SP100, SPA17, SPAG5, SPATA20, SPATA6, SPCS2, SPCS3, SPDEF, SPTBN4, SPTLC2, SPTSSA, SQLE, SQSTM1, SRSF8, SSH1, SSH3, ST3GAL1, ST6GAL1, STAU2, STEAP1, STK17A, STK17B, SUCLG2, SUGP2, SULT2B1, SUPT16H, SUPT3H, SUPT6H, SUSD6, SVIL, SYCE1L, SYNJ2, SYPL1, TAF12, TASL, TAX1BP1, TBC1D17, TBCD, TBCE, TBX1, TBX6, TENT4A, TENT5C, TERF2, TESK1, TFAM, TGDS, THBS4, THEM6, THYN1, TICAM1, TIMELESS, TIMM8B, TLK1, TLR3, TM9SF4, TMBIM6, TMED10, TMEM123, TMEM126B, TMEM156, TMEM165, TMEM214, TMEM243, TMEM259, TMEM87A, TMEM94, TMF1, TNFRSF14, TNFSF10, TNNI3K, TNS1, TOB2, TOP2A, TOPBP1, TPP1, TPT1, TPX2, TRAF3IP2, TRAK1, TRAK2, TRAPPC9, TRIB3, TRIM13, TRIM27, TRIM3, TRIP13, TRMO, TRO, TRPC3, TSC2, TUBA1B, TUBA1C, TUBA4A, TUBB, TUBB2A, TUBB3, TXNDC9, TZMP1, UAP1L1, UBAP2, UBAP2L, UBB, UBC, UBE2D1, UBE2J1, UBE2L3, UBE2M, UBE2S, UBE3A, UBE3B, UBE4B, UBXN4, UCHL3, UPK1A, USP10, USP11, USP33, USP8, VAC14, VAMP1, VARS1, VAT1, VAV3, VCP, VEZT, VN1R1, VPREB1, VPS26A, VPS28, VPS52, VTI1B, WAPL, WARS2, WDFY3, WDR44, XPA, XPO4, XYLT1, YAP1, YIPF3, YTHDF1, YWHAZ, ZBTB1, ZBTB10, ZBTB7A, ZC3H15, ZC3H3, ZDHHC11, ZFPL1, ZMYM2, ZNF124, ZNF135, ZNF189, ZNF212, ZNF217, ZNF22, ZNF226, ZNF230, ZNF267, ZNF280B, ZNF282, ZNF32, ZNF329, ZNF33B, ZNF34, ZNF395, ZNF518A, ZNF549, ZNF562, ZNF571, ZNF609, ZNF695, ZNF862, ZSCAN18, ZXDC, ZZZ3
